Gene lists read by software from the paper's tables and supplementary files (Rummagene). Names were converted to human gene symbols, whatever the organism studied; row order is not kept.

Genes (15): PARP1, SYVN1, MAVS, PDK1, MRE11, PIR, RPL26, RPL10, RPN1, CYB5R3, DDRGK1, PAXIP1, MEIS2, PLAC8, SLC7A11
Column: MCO2-6-e70424.nxml-TABLE_1-Substrates

Paper: PMC12508625
